Gene lists read by software from the paper's tables and supplementary files (Rummagene). Names were converted to human gene symbols, whatever the organism studied; row order is not kept.

Genes (38): ATF3, SHC1, EIF2AK4, RAF1, HSPA5, ATF5, XIAP, EIF5B, NKX6-2, BCL2, SREBF1, EIF2A, INSR, CDK11A, EIF4E, IGF1R, CCND1, EIF5, GRB2, HNRNPA1, PTBP1, PABPC1, NOX4, DDIT3, EIF2AK2, PPP1R15A, VEGFA, EIF1, MYCN, TRIB3, EIF2S3, EIF2AK1, WARS1, EIF2AK3, ATF4, GSK3B, PDPK1, MYC
Column: 41467_2018_4622_MOESM11_ESM.xlsx-S8-Unnamed_2
Caption: significantly activated pathway was EIF2 pathway (p = 1e–11, Fisher exact test, Supplementary Data **8**)  Supplementary Data 8

Genes (308): FAT2, PRKDC, SOX1, FLNB, IL36G, MAP1B, RNF213, ARHGEF1, KRTAP1-5, CEP63, TAS2R46, TAAR8, TOGARAM2, GARRE1, PDCD11, MUC16, ZMYND15, ATP8B3, INPPL1, PCDHGA12, ATAD3B, MAN2B1, LMOD2, PRDM5, A2ML1, ZNF727, FAM186A, NNT, TNMD, NANP, ZNF486, DIAPH3, PAK2, ADAM21, TBPL1, ALPG, CD82, CAMTA2, ZNF521, ZNF90, SLFN12, TIGD3, KANK1, SAMD14, BLK, ZNF626, ZNF107, FOXRED1, SPTB, PAN3, ZNF337, HJURP, IFT140, PABPC3, ANKRD17, ZNF681, DCST2, C11orf24, PRAMEF2, CORO2B, AP3D1, UBE2D4, MTIF2, VPS18, RBMX, DICER1, GALNT16, ZNF345, COL7A1, NOP9, FIBCD1, SUSD1, NRG3, OR13A1, EOMES, ZNF527, DNHD1, FKBP4, ZNF736, ZNF687, MARK4, ZFP91, LARP1B, TBC1D17, PPARGC1B, MACROD2, SNX19, TEX26, ZNF17, CDH4, RAB11FIP1, ORC5, ZNF700, TOR3A, SLC38A1, ZNF267, ZNF678, COL27A1, POU3F1, ADGRG5, TLR10, TRMT2A, GCSAM, IGFL2, CAPN2, GLMP, SMIM13, ATP5PB, ZNF431, EPX, ZSCAN20, KRT85, ZNF197, APAF1, ZNF253, RPL3, CDH23, CARD10, NUP107, ZNF433, ZNF343, ADGRG1, BCL7C, TRIOBP, SLC26A8, CST2, ZNF625, TWF2, EVA1A, BRAT1, GNB5, DOCK10, HERC2, ZNF875, ZNF169, SUN2, CEMP1, ZAN, B3GALT5, SLC6A17, FOLH1, APOBEC3F, ATG2A, MED14, FRG1, JAKMIP1, CARHSP1, SLC4A10, STOX2, MYH11, DOT1L, NLRP1, PRPF18, MUC1, UGT1A9, ZNF304, PSMD5, DOLPP1, ZNF675, ZSCAN16, HMX3, IGF2R, MYBPC3, TUFM, RNF25, TLL1, PILRB, DNAH2, PIWIL2, HNRNPR, MYLK2, CD1D, BHMT, GFM1, EPHX2, KIAA0930, BAMBI, HNF4A, RBMXL1, WFS1, PLEKHG3, ACOX1, PTPRJ, WDR6, FUT1, KRTAP4-6, AKR7L, WDR33, ZNF420, PKD1L1, ISOC1, PIK3C2B, CDC27, WDR37, CBR3, BICD1, KCNJ2, PCDHGB2, HIP1, TMEM63A, EEF1AKMT1, DYSF, MUC17, TUBA8, BCLAF1, FSCB, NFIC, ESPNL, IPO9, PUM1, REG3G, SPEG, ATPSCKMT, FAM131A, LYST, NAALADL1, NCOR1, PANX1, HNRNPLL, SEC14L5, ZNF436, MUC4, RAC3, SPECC1, ANKRD36, CYP27B1, CAD, ZNF595, GBX1, EXOC3L2, PFKFB2, OSBP2, MYO10, MAP4K2, HDAC9, ZNF674, ABCB1, DCC, MUCL3, ATP2C1, PCYT2, ANKRD36C, COMMD2, ACSM3, ABCB6, URB1, GRM8, CFAP65, ADAM29, SLC7A14, GAB2, TCOF1, VDAC1, ZNF12, ZBTB2, IQCJ-SCHIP1, FLT1, PRKCA, DUS2, LILRA1, FGFR4, CRADD, SEMG2, TECPR1, GPR179, KIAA1755, COL15A1, TAS2R31, MYCBPAP, SLC35E1, DNAH14, FLG2, B4GALNT4, ACIN1, UNC45A, RHD, RALBP1, GNS, CDK12, ZNF195, DST, EXOG, SMARCA4, ZRANB3, SNRPN, MAGI2, NOTCH3, SPATA31H1, PRRC2B, UCP2, FMN2, IQGAP3, CRYZL1, MLC1, CYP1B1, PYROXD2, PROB1, SUGP1, GPM6B, TARS2, STRBP, HK3, BAIAP2L2, MORN1, COL5A1, ANO2, ARK2N, SPINK2
Column: 41467_2018_4622_MOESM6_ESM.xlsx-S3-Unnamed_1
Caption: We examined the **3**  Supplementary Data 3

Paper: PMC6006150
